Paper: PMC9646733
Source: Rummagene, which extracts columns of genes from supplementary tables. Genes are given as human symbols even where the study used another organism, and not in the table's order.

Column: 41419_2022_5379_MOESM3_ESM.docx-0-Name
Caption: Supplementary Table 2
Genes (11): ATXN3, HES1, HEY1, MMP9, OTUD7B, PCNA, RHBDL2, SNAI1, TWIST1, USP10, ZEB1
